Paper: PMC3689739
Gene lists read by software from the paper's tables and supplementary files (Rummagene). Names were converted to human gene symbols, whatever the organism studied; row order is not kept.

Column: pone.0066264.s010.docx-0-Gene
Caption: no correlation with chromatin structure as indicated by DNAase I hypersensitivity data from ENCODE (**Table S9**)  DNAse I hypersensitivity for six common fragile site or CFS-like genes in four different cell types. The average DNAse I hypersensitivity for the indicated genes was taken from ENCODE data from the University of Washington (http://genome.ucsc.edu/cgi-bin/hgFileUi?db=hg19&g=wgEncodeUwDnase). Higher numbers indicate greater sensitivity and more open chromatin structure.(DOCX)  Click here for additional data file
Genes (5): PRKN, FHIT, WWOX, LRP1B, MACROD2

Column: pone.0066264.s005.xls-Sheet1-Gene
Caption: genes that contained a sufficient sample size of deletions (>14) for this statistical analysis (**Table S4**)  The known common fragile site genes and tumor suppressor genes affected by ≥15 focal deletions. This set of genes was used for exploring properties that distinguished the two classes and for the training sets for the machine-learning tools.(XLS)  Click here for additional data file
Genes (10): FHIT, STS, CNTNAP2, DLG2, WWOX, IMMP2L, DAB1, LRP1B, PRKN, LARGE1

Column: pone.0066264.s005.xls-Sheet1-Gene_1
Genes (11): WDR37, NRSN2, MAP2K4, FANCA, DLC1, CDH1, STK11, BRCA1, ERCC2, XPO4, RECQL4

Column: pone.0066264.s005.xls-Sheet1-Gene_2
Genes (12): WRN, CBLC, RB1, MEN1, CYLD, DDB2, CDKN2A, SMAD4, PTEN, TP53, NF1, SDHAF2

Column: pone.0066264.s006.xlsx-Sheet1-Gene
Caption: not at all (FHIT) or in only one out of 255 primary tumors (MACROD2) (**Table S5**)  Differential frequency of deletions in CFS genes between breast cancer cell lines and primary breast tumors. This table show the numbers of breast cancer samples affected by focal deletions in the indicated genes, broken out by sample type (tumor or cell line). The average number of deletions affecting RefSeq genes is shown in the last row.(XLSX)  Click here for additional data file
Genes (8): TP53, MACROD2, CDKN2A, BRCA1, FHIT, LRP1B, WWOX, NF1
